Paper: PMC5298345 (part 2 of 3)
Source: Rummagene, which extracts columns of genes from supplementary tables. Genes are given as human symbols even where the study used another organism, and not in the table's order.

Column: ppat.1006151.s003.xlsx-S3_worksheet_2-Gene_Name; ppat.1006151.s003.xlsx-S3_worksheet_6-Gene_Name
Genes (2015): STT3B, ELMO2, PHKG2, CPNE1, EML2, LSM7, NAPA, PDIA4, CATSPERT, OGDHL, MYH10, ARPC5, PSME2, HEBP1, DNAJB11, ANKRD13A, SLC25A3, GDI2, UMPS, NAGA, ISLR2, COPB2, WDR37, ACADM, GCN1, CD200R1, NUDT2, ATOX1, VAPA, ALPL, CHP1, SUCLA2, RAB35, DENND4A, CRLF3, ATP2A2, NMI, HK3, DKC1, RASGRP4, SPTB, MME, FGD3, S100A9, C7, TECR, TTLL12, PSMA5, HNRNPH3, AIG1, AGO4, PPID, PGM1, POR, CCDC150, LPCAT3, LTF, KRT38, EXOC2, RAB3GAP2, CELF2, PSMD6, MT-CYB, MAPKAPK2, TF, NRM, PRSS57, GOT1, RTN3, STBD1, MAP3K2, MT-CO2, KRT10, RPS16, MPDU1, WDFY1, GGH, SERPINB3, TBK1, ZMPSTE24, CLEC16A, HSPA4, TXNL1, TMEM50A, CD47, ETHE1, PCBP2, PLBD1, SCP2, RASGRP2, PFKL, COX6B1, ATP5PF, MACROH2A1, ZNF512, RALY, GYG1, MYO18A, NECAP2, RPS9, EPS15, PSMA7, SUCLG1, AGL, MT-ND5, PLPBP, IDH2, ACO2, PARP1, ZC3HAV1, HSPD1, STRAP, EIF5A, PDCD10, LHPP, CSNK2B, IMPDH1, APOC1, PECAM1, ATP11B, PDS5A, SYNGR2, GBP6, TMX3, IDH3A, A1BG, CFB, STING1, ADISSP, CCT4, TMEM256, ABRACL, LAMTOR5, CSTB, MT-CO1, UBE2D3, DMBT1, RUFY1, STAT5A, MXRA7, ANKFY1, DUSP23, PGM2, PRDX5, NPTN, PPP2R5A, MYL6, COPA, ENPP4, ATP6V1G1, PRKAR2A, TPP2, PSMD9, HNRNPU, CD300A, TXNDC12, AK2, SF3B1, CLTB, TGFB1, XPO7, CYC1, EIF2S3, SPTLC1, PIN4, CXCR2, NDUFB10, CLINT1, H1-5, AK3, PCYOX1L, BTK, AARS1, RPLP1, TIMP2, GCHFR, RPL6, ECI1, ORM1, NUP205, PA2G4, ITSN2, CDIPT, TSN, MMP8, APH1B, SPTAN1, RPS19, VAT1, COTL1, STEAP4, UBE2NL, INPP1, VARS1, DYNLL1, IFIT3, ADPGK, FLOT1, FLNA, STAT6, CLEC4D, GART, CAD, LCP2, BASP1, PSMB1, TNPO1, TWF2, ABHD5, CNN2, GSR, FGG, TARDBP, GNS, DCTN1, RNH1, NNT, GC, CASP14, PLBD2, VCL, GNAS, INPP5D, TYMP, CEACAM7, HEBP2, CCAR2, SPPL2A, DARS1, RASSF5, PSMA8, OLFM4, KRT82, PIK3C3, SYNGR1, HEXB, TUBAL3, ADGRE3, TM9SF2, U2SURP, COPB1, LRRFIP1, PDIA3, PABPN1, HSP90AA1, SIGLEC14, PMM2, S100P, EVPL, APOD, TBCA, GAPDHS, MYADM, TM6SF1, CRABP2, MAL2, PTRHD1, ATP5PD, SYTL1, STK10, CXorf38, RPGRIP1, MPST, LAMP2, IRAK3, MPO, C5AR1, RAC1, CYP4F22, IFIT2, PDCD6IP, SRSF2, COPG1, SPEN, UBA52, EEF1D, BIN2, SLC25A24, COX7C, HSP90B1, ILF3, PSPC1, CYSTM1, SSR1, KBTBD11, ARHGAP45, SNRPB, S100A4, CA4, RRAGD, CEACAM5, PGP, SCFD1, NONO, SLC44A1, EIF4G2, ALDOC, TMOD3, RNF213, EPX, NDUFS3, HBE1, SNRPF, PLIN3, SNRPD3, UBA6, VASP, ACAT1, CRISP3, SF3B2, CYB5R1, ANXA1, DNAJC13, MAN2B1, SAMD9, EIF3E, OSBPL1A, MYDGF, DCAF7, PSMD11, USP9X, RPS6KA1, FAM107B, KRT17, PRDX3, NCF2, PLAT, GRHPR, ACLY, NDUFAB1, TMED2, ARHGAP9, FUBP1, SSR4, NEDD4, ZG16B, RANBP1, CYP4F11, SEC13, NIT1, AIP, MICAL1, MARK2, MGST1, NDUFA10, TCIRG1, PRPF40A, VDAC2, AP3B1, AGPS, ARHGAP30, PTPN7, MGST2, CPOX, PLG, HBG2, PADI4, TST, HBD, VKORC1, SNRNP200, GALK2, SF3A1, TET2, TMPO, S100A2, MNDA, CMPK1, GPNMB, COMMD4, ATG7, ARPC3, ERLIN1, RAB43, CD44, ANP32E, PPP5C, SLC4A1, FLOT2, ALOX5, PLD1, GBP5, UGP2, EIF3I, ACAP2, RO60, MAPK14, PCBD2, SLC25A20, SPCS2, S100A7, PRKAG3, MTAP, PTGDS, PLSCR1, FGB, FAF2, SERPINB4, LSM6, ALDH3B1, C4A, ALG3, MAP2K2, PEDS1, MOSPD2, MAPK3, ADAR, VCP, HK2, FBXO6, AKR1A1, ATP6V0A1, RAB2B, ITGAX, GDE1, JUP, APPL1, TIPRL, TAGLN2, MTMR6, EIF4H, PLP2, KRTAP10-3, TPD52L2, LGALSL, NPC2, CLEC5A, TRAPPC8, BPNT1, TMEM167A, NEK6, PITPNB, NUP50, SELENBP1, GAPDH, NUTF2, PTPN12, PSMB5, SNX27, FNBP1, ARHGAP15, DDRGK1, SLC12A9, FDPS, RPS6, KRT19, ANXA3, CETN2, TRAPPC6B, EVI2B, LSM2, SARNP, FSCN1, PRG2, RASA2, LST1, CTSD, ANXA10, PROS1, HSD17B11, ENTPD1, CKAP4, HMGN1, DPP3, IMMT, ARL6IP5, SRPRB, EIF3M, HNRNPA1, SLK, ADD1, CAMK2G, PFN1, GNB3, ITGB1, AP3D1, MDH2, UQCR10, APRT, RELA, ATP6AP2, DUOX1, SERPINB8, TSPAN14, EPS15L1, ARAF, NIT2, SF3B3, CAT, LCLAT1, VPS11, ATP5MF-PTCD1, PTTG1IP, SIGMAR1, PRG3, PSMA2, PLS3, LYPLA2, PLAA, ST13, HNRNPF, CORO1A, UNC13D, THEM6, TTN, SVIL, NAXE, FNDC3A, HADH, KHDRBS1, LACTB, RBM39, CYBC1, PCBD1, CD58, FHL3, BAX, TMX4, VPS26A, TOP2B, PPP2R1B, RAP1B, TBC1D10C, ANP32B, MT-ATP8, SNU13, ACAP1, APOBEC3B, GLIPR1, COX6C, CDC42, ATP5MK, PLAC8, DDX17, TIA1, AKR1C2, NAMPT, AKR1D1, C1QC, CASP1, CP, GLUL, SERPINA9, STS, PPP6R1, PRPS2, FTH1, SMAP2, PFKM, EMB, UGGT1, PAFAH1B1, TMEM43, RBP7, PSTPIP1, ATP6V1A, ENO1, NOMO3, NAGLU, TNFAIP2, HSDL2, MT-ND4, SPTA1, CALM2, EZR, PRPF19, VTN, TGM1, ERMP1, PLEKHO2, NUP155, ACOT13, TMPRSS11B, H1-10, TOR4A, NUDT3, DLD, RAB21, APAF1, NSF, FHAD1, PSMC5, COL6A1, DIAPH1, KRT4, VPS29, MSRA, APOA1, MBNL1, RPLP2, HMGN5, USP7, SLCO4C1, NEK9, USP14, ARPC1B, SKP1, OTUB1, FN1, CES1, ELANE, LYPLAL1, SLC25A11, MANF, FEN1, ERAP1, GCLM, SLC25A10, ESYT2, UFL1, HBA1, SPTBN4, PNN, LASP1, ROCK1, YWHAH, AGAP2, UBXN1, RP2, A2ML1, WFDC2, NFKB1, PRTN3, RIPK1, MPC2, PSMD2, MAPK15, PPT1, SERPINB2, NDUFA9, RBMX, PDXK, SLC2A14, CHI3L1, CNFN, S100A6, PRKAR1A, CYRIB, CANX, FERMT3, SPCS3, QPCT, FCGBP, CD5L, VAMP7, CAB39, RAD23B, KATNAL2, VPS51, ATP6V1E1, CYCS, CLTA, ENOPH1, TLR8, XRCC5, EIF3L, RAB4B, BRI3BP, HSD17B4, TKFC, CAPG, HLA-DRB1, ITCH, DEK, SDHC, HACD3, GSTK1, EML6, COASY, AKR7A2, PRKAG1, MAPK1, ASAP1, ATP6V1C1, IVD, CCT6A, SSH3, MCMBP, NMT1, ACYP2, CSK, COX7A2, MYO9B, SAMHD1, ERLIN2, ARHGEF1, PTP4A2, GSDMD, CSNK2A1, A2M, SYVN1, PIK3IP1, PTPRO, CAPZB, PSMB3, ANXA2, SORL1, SLC44A2, SF3A2, NDUFA8, RAB8B, GLUD1, TCN1, HADHB, LSP1, ATP2A3, PXN, SH3BP1, GAA, MMP9, TPK1, ANO10, TICAM2, HDC, PFDN2, GLRX, SRSF1, PPIA, SIGLEC5, CD177, TSPO, SLC25A12, RPL7A, EIF3F, PTBP1, LPCAT2, NUCKS1, MAOA, RAB11B, TSG101, MEFV, CASP6, SIRPA, RAB27A, SLC66A3, EEF2, GSN, S1PR4, TLN1, NCF4, OTULINL, PRAM1, MYL12A, TALDO1, BRI3, LPGAT1, USO1, NRBP1, PIGT, TAOK3, GPX1, ATIC, SEC31A, IQGAP1, CAPNS1, RACK1, FPR1, LILRA3, TMSB10, CYB5B, RPL12, VPS35, ARRB2, IDO1, PFDN4, CCN5, CAPN2, CDK5, PPP3R1, CD59, NIN, PPP1R7, SAMM50, ARHGAP1, LRCH4, AP1B1, HTATIP2, RHOA, ACTR2, DOCK2, PGAM1, CTSC, CLIP1, SIRPB1, NIBAN1, STX7, C5, USP39, CNDP2, DHX15, DHRS4, LGALS3, TSTD1, CLC, PTK2B, EIF4E, DENR, CREG1, CTSB, EML4, SULT1A2, SNAP23, HPX, HSD11B2, EFEMP1, H4C1, PRDX6, LAMTOR1, GPRC5A, HSPA1A, GSS, TOLLIP, FCGR3A, VPS4B, LXN, CD82, SLC4A2, RAB33B, RGS14, PSAT1, DOCK8, PTPRE, PARP4, CLIC3, MOB3A, HRNR, KPRP, SDCBP, NUP37, VNN2, MCL1, FGA, GGCT, NCLN, REG1A, FNTA, HNRNPUL1, PTPA, BROX, SCRN2, NLRC4, ITIH4, NPEPPS, BID, GMFG, ADK, PPP1R3D, HK1, PRPF8, SPCS1, PYGL, GSTO1, RPL17, ALYREF, ESD, GSTM2, RPH3A, TPM2, NT5C2, GNG2, PPP6C, HEXA, NAP1L1, ALOX5AP, PSMB4, UFC1, SCCPDH, PARP10, KRT9, ARHGDIA, UBLCP1, SERPINC1, FKBP8, NXF1, NPM1, ATP5F1B, TSNAX, FARSA, RAP2A, STT3A, SURF4, HSPE1, ADSS2, APMAP, CUTC, TIPE2, IGLL5, COX4I1, IGSF6, DDX6, HIP1, PCLO, HADHA, FTL, TRIM25, C3, CAMK2D, GDI1, HVCN1, RAB24, ILF2, EEA1, KIF5B, LAMTOR3, SERPINB9, FLNB, GIT2, FLII, GRB2, SPG21, RPL30, PICALM, PFKP, LRP2, C19orf38, SLC75A1, SLC12A6, TUFM, PITHD1, MIF, ARPC2, C4BPA, PTMA, TPM1, RTCA, CXCL8, ABHD14B, UBA1, PRCP, TAPBP, IL1RN, CPT2, DPM1, SEC63, CYFIP2, PI3, SRRT, RAE1, NUMA1, ALDH2, DCD, PLCG2, AIFM1, HLA-DPB1, LGALS9C, PRKRA, SLC30A7, ADH5, LMAN2, BKGD, UMOD, IQCC, RSU1, RANBP2, SNRPD1, CFH, CYP4F2, H3C1, SF1, ATP8A1, PPP4R1, DCPS, ADGRG3, FKBP1A, CNOT9, RCC2, GYS1, ARF6, TM9SF3, ICAM3, NDUFA5, VMP1, NQO2, ACOT9, RBKS, NAA38, HNRNPUL2, STMN1, NF1, ACAD9, PDS5B, PAK2, RNF13, UBA7, SQOR, MCEMP1, ATP6V1H, GM2A, CYB561D2, SEPTIN9, FBLL1, MCU, NAGK, DEFA1, IMPA1, NAV1, TUBB4A, ZZEF1, PSMF1, F11R, BLVRB, FYB1, CEACAM1, MYH9, EPS8L1, PDIA6, TTR, SRSF3, EEF1G, TACSTD2, CPPED1, KRT2, KCNAB2, CPNE2, ATP5PB, CTSG, SEPHS1, COMMD9, RPS6KA2, EIF3H, XPO1, TXNDC5, CDS2, DAD1, NCSTN, PSMB7, KCTD12, GLOD4, RAD21, ARCN1, EIF2AK2, CALR, PDAP1, PDK3, PDLIM5, PSMB9, AIMP1, CBX3, IFI30, HYOU1, TPP1, TPT1, HDGF, TRIOBP, KRT18, BPIFB1, PSME1, LAP3, PSMC6, TXN, SERPINF2, PTPRC, RDX, EIF3D, SUMO2, ACIN1, HPGD, RAB39A, SPTBN1, ANPEP, TPM3, PCBP4, NUCLEOLIN, EIF2S2, APCS, MAGOHB, RPN1, TARS1, ACTN4, TMED9, SIPA1, MYO1G, HDHD2, TGM2, BZW1, STRN, CRKL, SRP9, HMGA1, PRKACB, GDF15, SERPINA1, ARHGAP4, FES, RALB, CSE1L, PSMB8, LIMS1, LSM5, VPS16, ACAT2, APOB, DDOST, HNRNPAB, CCT8, DHX9, SDHA, SEC62, FKBP5, PPM1A, KRT5, PIK3CD, CHUK, KPNB1, SERPINI2, SRI, MTMR3, CFAP54, YARS1, APEH, P4HB, CFHR1, EIF3B, STK38, ISG15, LTA4H, DDX1, NDUFB9, XRCC6, ELMO1, PTPN11, MEMO1, P2RX1, CCT5, CROCC, SFPQ, NUDT5, TMEM33, FUCA1, GLTP, BTD, ISOC2, TOR1AIP1, PADI2, HDHD5, PURA, CASP10, ACTA1, MATR3, CCT2, GPX3, KRT85, ERG28, RAPH1, CYB5R3, CFL1, SFN, GPAA1, RPL8, RTCB, LSM3, PRDX1, PNP, PPIL1, ACSL1, UQCRH, DCTN2, HMOX2, SEC22B, ALAD, EEF1B2, RAB11FIP1, MLEC, HNRNPD, GBP2, PPP1R12A, NUDC, MDH1, PEAK3, TXNRD1, RAB10, MUC1, ACOX1, CHIT1, ARHGDIB, GNA11, HNRNPK, NADSYN1, GOT2, DSG1, ATP1B3, CTBS, CPSF6, NSFL1C, AMBP, POTEF, AGR2, PPP2CA, AP1M1, RPS3, THYN1, FABP5, CAST, ALDH3A1, BPI, SERPINB6, RASSF2, GAPVD1, PGLYRP1, ERH, ANP32A, KRT1, EIF2S1, RRBP1, STIP1, ARHGAP17, TP53I3, MTPN, LRRC59, KRT8, BUB3, EPHX1, OSTF1, VAV3, PKM, SET, PIGR, AFP, ELOC, CDC50A, COX5A, ATP5PO, SPN, FXN, APIP, VAMP8, GAR1, CKMT1A, ACP2, PCMT1, WDR5, SPRR3, CZIB, AGA, ARL8A, SERPINA5, GRK6, ATP6V0D1, HNRNPA3, P2RY13, HSPG2, C9, COPE, ETF1, HSD17B10, WBP2, RPS14, APBB1IP, PLEK, DSP, IGLL1, CAMP, ACTN1, HAGH, GMIP, HACD2, HINT1, IQGAP2, SLC25A1, IDUA, PPIB, APOBR, PSMB10, TBXAS1, C1QA, ESYT1, PAFAH1B3, MOB1B, VTA1, CEMIP2, CFP, S100A8, RAB31, PRRC1, GALK1, ETFB, AP3M2, DDB1, BLMH, CORO7, OSTC, GFUS, NDUFA11, ECHS1, C1R, MYH11, RAB1A, ITPRIP, DDX39B, RAB32, NIBAN2, KRT80, HSPA9, MCTS1, LGALS1, HMGN3, PHGDH, RAB14, NMNAT1, CAP1, ACBD3, STOML2, MSLN, SLC67A1, UBE2D4, VDAC1, DECR1, KRT23, DHRS2, SUN2, FKBP4, IST1, MAGT1, AGTRAP, SLC25A5, ARAP1, GNPDA1, KRT7, UBE2N, RCSD1, COPS3, ATG3, PGLS, AP1G1, TAF15, RPS8, NCF1, CTSZ, CD55, GALNS, MYO1E, EWSR1, C1QBP, NBEAL2, PEX11B, SLC17A5, NLRC5, EBP, PDHB, RPS6KA6, FGR, TMED5, CACYBP, SACM1L, CBX5, IFITM1, CPVL, DLST, ALB, HLA-C, ATP5MJ, MFF, H2AJ, CTNND1, UCHL3, SERPIND1, ROCK2, NME1-NME2, ATP1A1, TMX1, LBR, LAMTOR2, MARCKS, C4BPB, PDCD6, CUL2, MX2, SYNCRIP, MUC4, RAB7A, HPCAL1, SAR1A, PTX3, CD300LF, HM13, TMCO1, CYBB, PEF1, SSB, IL16, PPA1, UQCRB, TLR2, SMC1A, H2AZ1, UBQLN2, DCXR, OAS3, PIP4P2, PSAP, GPS1, SNX1, FMNL1, CKLF, CARHSP1, UQCRQ, S100A12, CBL, LRG1, ALDH9A1, MGAM, DHRS9, GANAB, SLC8B1, PSENEN, HSPA8, ARHGAP25, MAP2K1, TOM1, RPL5, FCAR, PON1, HLA-DRA, TUBA1C, CD53, GHITM, MBOAT2, SYPL1, ANXA4, CR1, OXSR1, TOP1, SH3GL1, CCDC88B, PSCA, WASF2, GALC, IFI35, UQCRC1, SMCHD1, ITIH1, SNX2, KRT16, ME2, RAB2A, MT-ATP6, LGALS7, ERGIC1, PIK3AP1, COMT, NRBF2, CYBA, RAB44, HNRNPL, SH3GLB1, MYLK, SNRPA1, PDHA1, H2BC18, HNRNPR, SERPINB5, RHOG, FIS1, TAP1, PPP4C, ANXA6, PSMA1, ATP5F1C, PLAUR, PSMC1, HNRNPM, ARHGEF2, TBC1D5, DNM3, CORO1C, AFG3L2, DGKA, PYCARD, MYO1F, NUDT21, PSMD5, SH3BGRL, LMNA, NEDD8-MDP1, ACP1, LMNB1, NARS1, AHNAK, G6PD, CBX1, CLTC, LGALS3BP, VPS26B, EIF4A2, PKN1, CASP3, MAT2B, MINDY1, SUB1, SOD3, UQCRC2, RGS19, H6PD, CTSA, ERP29, SUCLG2, DERL1, ABI1, LSM4, FASN, RNASE2, ARF4, STIM1, NDUFB8, PRDX2, CTNNA1, ARSB, KNG1, PSMB2, ALDH4A1, PSMB6, HNRNPA0, PLTP, NDUFS1, LNPEP, MAST3, M6PR, MBOAT7, HNRNPA2B1, CAPN1, GMPR2, PLEC, MFSD12, PLXNC1, LAMTOR4, SULT1A3, QDPR, ECH1, LARS1, STAT3, HCLS1, ARPC4, IFI16, RBPJ, AHCY, SNX18, UFD1, STOM, ANKLE2, RBP4, SULT1B1, GMPPA, RPS21, TXNDC17, RPA3, S100A16, RNASE1, GPI, RPL23A, CRNN, NANS, SNAPIN, GET3, LEPROTL1, CPNE3, FPR2, STAT2, ATP13A1, WIPI1, KRT36, ATP5MG, ACAA1, PTGES3, PABPC1, VPS18, KIF21B, RPE, ELAVL1, NRAS, PTGS2, ANXA5, PFKFB2, ITGB2, GLO1, DNM1L, PIGU, C1QB, RBMS1, SNRPD2, VIM, MTMR14, WASHC2C, HNRNPH1, SRRM1, MLKL, HRG, PRKCB, OLR1, CALM1, RER1, GCA, USP5, HCK, GAK, ATP1A4, SYK, PTK2, CORO1B, WIPF1, RPL14, VAMP3, GNAI2, CA1, SMIM24, IGFBP7, ASAH1, PML, SERPINB1, FBLN1, PLCB2, PSMC4, SOD1, DPM3, SERPINA3, RTN4, STXBP5, JCHAIN, OGA, SRP14, LDHA, DNAH9, PDLIM7, CPT1A, EIF4A3, HSPB1, HNRNPC, IDH1, MOGS, SLC35A5, EIF4B, RAB8A, LAMP1, PCYOX1, GYS2, ALDOA, PARK7, PRKDC, BLVRA, PKP1, APEX1, PPP3CA, LRPPRC, CAND1, NDUFB4, ELOB, NADK, JAML, ALDH3A2, ETFA, GFM2, TNFAIP8, HMGCL, DDX3X, AKAP13, SH3KBP1, SLC16A3, PGD, NDUFS2, QSOX1, LPCAT1, PHB2, VAV1, ITGAL, PREP, CDA, MFSD1, HSD17B12, DENND3, RIGI, HP, MGST3, RNASET2, BTF3L4, DBNL, MESD, ARHGEF6, PPCS, DCPH1, AHSG, TGOLN2, ATP6AP1, NCCRP1, SPRR2G, WASHC5, FN3KRP, CA2, PACS1, AP3B2, EHD4, EIF3A, ACSL3, HOOK3, FCN1, RPIA, SYNE1, ANXA11, EEF1A2, RASAL3, ACADVL, SELENOT, YWHAE, ZYX, BSG, PPP2CB, LTB4R, SSBP1, SDHB, VDAC3, KRT78, SPRR1B, SEC61B, ARG1, DSTN, IMPA2, HABP2, GBE1, RAB18, PSMD3, CCT7, NUP210, ZFP36L1, DNAJC5, GLIPR2, GATD3, PSD4, RAB5B, DDTL, S100A14, TIMM13, SNRPA, TBCB, DYNC1I2, SASH3, HTATSF1, RPSA2, PPP1CA, AMPD3, RBBP7, MVP, WAS, MTCH1, PAICS, ATAD3A, EIF4A1, CD46, PFDN5, BST1, CLIC1, SKAP2, ASS1, VSIR, MAPRE1, CUL3, HS1BP3, HINT3, ADD3, UPF1, KRT75, ACAA2, HCFC1, HP1BP3, MTCH2, APOH, SCARB2, PPA2, LMNB2, DBI, SLC9A1, RABL6, U2AF2, GMPPB, CRYZ, MAP2K3, RAB3D, NIPSNAP3B, GPD2, ISOC1, AP2A1, UBE2L3, EML3, LCP1, OFD1, MAP1S, IVL, GNG5, CBR1, BCAP31, ACTL6A, TRIP12, F2, IGF2R, REEP5, CLEC12A, TRADD, GSTP1, ILK, SULT1A1, SNX3, PSMA6, NHLRC3, SNRPE, SMC3, HERC4, CLU, CTSH, OLA1, FLG, H1-1, FKBP2, ATP6V1B1, PARVG, OGFR, PSMD7, MYH14, DDT, BRK1, SEC23A, RNASE3, PTPRJ, KDM5B, RAB28, SERPINB10, ARL8B, COX5B, TKT, TMEM63A, STX3, ATP5F1D, CAPZA2, DAZAP1, NHERF1, CTSS, ZW10, CDC37, PTPN1, PEBP1, SNRNP70, STK26, RARS1, SOAT1, PHPT1, PSMC2, USP15, RPL13, ERO1A, JAGN1, MTHFD1, SLPI, SND1, EHD1, DGAT1, PELO, KRT15, GAS7, ABHD10, PSMC3, PRKCD, MAP7D1, PGK1, ASRGL1, FNIP1, LBP, SEPTIN7, IPCEF1, PEPD, TOR1A, UBE2M, PIK3R1, TMEM205, STK4, CNP, IARS2, DNAJA1, ATL3, ITM2B, IPO9, DYNC1H1, MANBA, IAH1, HMGB1, ATP5ME, RAB5C, ADAM8, CERT1, LYPLA1, H1-0, TPI1, PREB, PAFAH1B2, EPRS1, SEC11A, SLC15A4, HSPA5, TUBB, SRSF7, OSBPL9, STK17B, TMED10, ERP44, EHBP1, ARF3, TPD52, AIF1, VNN1, RNPEP, NDUFB3, FAH, PRKCSH, ACTR3, CS, RPN2, LYN, CLDN4, BANF1, PPL, THEMIS2, KRTAP2-2, ANKRD22, ATP5F1A, ADAM10, ITGAM, SMARCC2, PSTPIP2, LRRK2, TNPO3, MASP2, CCDC93, SPNS1, STX11, RENBP, EIF6, GNA13, GLB1, NLRX1, TRAM1, PACSIN2, AP2B1, RPA1, DOK3, DDB2, STXBP2, LYZ, MAPRE2, PSMD12, TPR, LANCL1, FFAR2, MUC5B, COPS4, ARSA, IKBKB, PRIM2, APPL2, CSTA, YWHAG, FKBP3, LCN2, CCT3, SH3BGRL3, CD63, SERPING1, ACADS, VAPB, RABIF, PRKD2, GNPNAT1, CD33, FAHD1, RETN, PSMA3, IGFALS, SLC27A2, EFHD2, PSMA4, APOOL, OPLAH, NACA, PAXX, S100A11, COPS8, PRDX4, GRK2, ELMOD2, KRTAP4-5, RBM14, CASP4, TMED4, UBE2I, PTPN6, DPP7, DYSF, GRN, GGT1, ANKRD44, B2M, SSRP1, PHB1, HPRT1, DEF6, GUSB, CUTA, AZGP1, ANXA9, STAT1, SOD2, ENSA, WARS1, VBP1, AZU1, CNPY3, ANXA7, NAPSA, WDR1, PREX1, LUC7L3

Column: ppat.1006151.s003.xlsx-S3_worksheet_3-Gene_Name; ppat.1006151.s003.xlsx-S3_worksheet_4-Gene_Name
Genes (482): PARK7, SPTBN1, ACTR2, GCA, MDH1, GLRX, ACTN4, CPNE3, PEDS1, GNB3, CFL1, SNX3, LAMTOR3, AKR1A1, HEBP2, HSP90AA1, COX5A, HNRNPA3, NME1-NME2, MYADM, KRT16, TMSB10, OSTF1, SERPINA3, PLEK, TLN1, PSMA1, PRDX3, GPI, CDC42, ALDOC, AZGP1, RAP1B, CTSS, SYNGR2, ATP6AP1, LGALS3, GOT2, SUMO2, CYBA, H1-0, MAPK1, CD47, SFN, MCEMP1, GNS, CPPED1, TKT, ARL8A, GMFG, PSAP, GNAI2, MMP8, TXN, PRCP, GALNS, EZR, CA2, VNN1, SOD1, LYZ, RNASE2, DBI, TUBA1C, EEF2, G6PD, P4HB, TPD52L2, S100A8, PLP2, GLUL, LMNB1, PSMA4, CEACAM1, QPCT, LYPLA1, LYPLA2, DDT, DLD, SRSF3, EHD1, RETN, ARHGDIB, MYDGF, RCSD1, HDGF, EEF1G, SERPINB3, SERPINA5, FGG, CORO1A, PSMB3, PRKAR1A, WDR1, SRP9, CXCL8, SNRPF, FCAR, SLC2A14, HNRNPL, VDAC2, ARPC4, TAGLN2, S100A6, UQCRQ, PIGR, SYPL1, LRG1, CTSC, UMOD, RNASET2, MAPK14, CANX, APOD, RHOG, KCNAB2, TXNRD1, FCN1, KRT5, GYG1, ARHGAP1, CLC, PTPN6, FLNA, COTL1, CLIC1, LGALS3BP, SET, RAB7A, ANXA2, PKM, SIRPA, GDI1, SPTAN1, NPM1, PLAC8, COX6C, RPIA, ANPEP, HBG2, FGA, SNRPE, ANP32B, ANXA3, IQCC, CSTB, ENO1, APEX1, SNRPD3, CALM1, AZU1, PGLYRP1, VNN2, CA4, CALM2, ANXA5, GAPDHS, PDCD6, KRT10, PFN1, ME2, VTN, S100A11, SLC25A24, MMP9, PSMB8, MDH2, ITGAM, KRT19, S100A9, PPIB, ESD, ALDOA, SDCBP, HSPA8, HBD, PRSS57, TUBB, HPRT1, RNASE3, PTPRJ, S100A2, H4C1, PTMA, PGK1, ORM1, RAB39A, VIM, YWHAG, ARG1, HNRNPC, CAPNS1, NCF2, ARHGDIA, SERPINB1, FAH, LAMP1, LTA4H, NAMPT, EFHD2, CALR, APMAP, PTRHD1, RAB27A, SERPINB8, CYRIB, FPR2, MPO, LILRA3, PI3, COX5B, QSOX1, WIPF1, PSMA7, DAD1, ARL8B, RHOA, PGAM1, CHI3L1, H3C1, SELENBP1, GRN, KRT4, FCGR3A, ARPC1B, HBA1, S100A7, MAPRE1, FABP5, AGA, CSE1L, TCIRG1, TPT1, SH3BGRL, ANXA11, CAPN1, CS, MT-ATP6, SNAP23, LTB4R, FKBP1A, NUTF2, IDH2, CD59, RAB5C, PRDX5, ACTN1, H1-5, CTSG, STMN1, C4BPA, CD53, KRT1, A1BG, ATP5MG, CRNN, PSMA2, PRTN3, FTL, AK2, IQGAP1, PTGDS, SPCS3, SURF4, S100A4, EPX, SNRPB, NPC2, EEF1A2, MGST2, CTSZ, PRDX6, PSMA8, UBE2NL, CDK5, YWHAE, RAB21, PLBD1, S100A12, CBX3, PSMA5, GSTO1, IDH1, KRT2, PSMA6, SERPINB10, PRG2, COX7A2, CAT, SH3BGRL3, UBE2D3, IFITM1, RALB, HP, SOD2, CYCS, HNRNPA2B1, SUB1, JCHAIN, CAMP, HK3, ARPC5, APCS, CAPZB, LSM3, ARPC2, ALOX5AP, AGTRAP, VCL, CPNE1, SERPINC1, HRG, CAMK2G, CHP1, TPM3, ACADVL, VDAC1, GUSB, LCN2, SPRR3, ATP1B3, STOM, CAP1, MNDA, SQOR, ATP5F1B, H2AJ, ATP5MK, HNRNPK, BASP1, LAMP2, PEBP1, GNG5, PRDX1, PCBD1, GM2A, HMGN1, CHIT1, KRT78, ACTR3, CFP, BPI, KCTD12, CA1, MYL6, ARF3, MGST1, HSPA5, PSMB1, CDA, RTN4, PDIA3, SERPINA1, FERMT3, ACTA1, CYBB, KRT9, CNFN, CRISP3, CSTA, UBA52, BANF1, TCN1, B2M, PSMB2, UGP2, GGH, PRDX4, HMGB1, FGR, TALDO1, PSMA3, VAPA, PRG3, MGAM, PSMB4, CTSD, TWF2, ALB, PHB2, ANXA4, ERO1A, FGB, NSF, CD177, SLC4A2, GAPDH, AMBP, RAB11B, GRB2, HSP90B1, SPRR2G, SNRPD1, NADK, ANP32A, ITGB2, PRDX2, CES1, DEFA1, KRT8, UBE2L3, VKORC1, GSR, LCP1, COX4I1, OLFM4, SPRR1B, PNP, BST1, ANXA6, GDI2, ARF4, PDXK, RAB1A, MT-CO2, POTEF, VAT1, YWHAH, KRT7, HSPA1A, ARPC3, MYH11, PYCARD, CNN2, LBR, PLS3, LMAN2, SLC25A3, GNG2, PGD, RAC1, PLSCR1, H1-1, H2BC18, SNRPD2, H6PD, GSN, HVCN1, LTF, SLC25A5, CAPG, MYH9, TBCA, KRT18, TPI1, ASAH1, HSPE1, FMNL1, TMEM33, RAB18, TSN, MACROH2A1, KRT17, VASP, KPNB1, AP3B2, CREG1, AHCY, PGLS, NAGK, ANXA7, TOLLIP, S100P, MYL12A, CD63, LDHA, WBP2, MIF, TSPO, GSTP1, CDC50A, ELANE, LSP1, IMPA1, CYB561D2, HMGN3, RTN3, IGLL5, RP2, ANXA1, KRTAP10-3, PDIA6

Column: ppat.1006151.s003.xlsx-S3_worksheet_4-Gene_Name_1
Genes (479): GRN, KRTAP10-3, ACTR2, RAP1B, KRT18, ORM1, ATP5MG, CSTA, LDHA, ASAH1, ARL8B, GPI, EZR, SPRR3, SUMO2, ITGB2, KRT16, HNRNPA2B1, TWF2, SNRPF, TSN, HMGN3, ALB, MGAM, HDGF, PTGDS, PRKAR1A, KRT5, GYG1, CDA, H1-1, PSMB1, PGAM1, MYADM, TOLLIP, MYH11, SLC2A14, NAGK, AGTRAP, ATP5MK, CALR, ITGAM, LAMTOR3, APOD, SLC4A2, PRDX2, LAMP2, RAB18, CAPG, LCN2, SPRR1B, GNS, RAB5C, KRT8, RAC1, BANF1, EEF1G, CA4, PSMA6, SRSF3, SNX3, S100A8, PI3, NCF2, PFN1, PSMA1, FERMT3, VNN1, PGK1, PRDX3, GCA, SET, GDI2, APEX1, GNAI2, RETN, PPIB, PGLYRP1, CTSZ, PARK7, SQOR, SERPINA3, DLD, TUBA1C, SH3BGRL3, ARPC4, FTL, AHCY, LAMP1, ACTN4, DBI, PDIA6, CTSD, PEBP1, GALNS, TKT, CAPNS1, PGD, PSMA2, MAPRE1, ARL8A, PYCARD, MACROH2A1, CAMK2G, KCNAB2, MNDA, HEBP2, SNAP23, VCL, GAPDH, PRSS57, CD53, PRDX6, RNASET2, MYDGF, ACADVL, PRG3, GLRX, MPO, SPTAN1, RHOG, OSTF1, PLSCR1, PLBD1, UBA52, PSMA4, SERPINB8, RP2, HBD, RAB11B, RPIA, ARPC2, UQCRQ, KRT10, AK2, CNFN, TSPO, PKM, STOM, ELANE, LMNB1, VAPA, CPNE3, FCGR3A, SIRPA, CYCS, UGP2, TUBB, ARG1, SPCS3, PSMA8, RCSD1, CYRIB, PLAC8, TAGLN2, LCP1, HNRNPC, MGST1, GMFG, ALDOA, AZU1, TXNRD1, OLFM4, NPM1, CS, CYB561D2, SRP9, CFL1, PRTN3, LILRA3, VNN2, CXCL8, HVCN1, C4BPA, MT-ATP6, EFHD2, TMEM33, HSP90AA1, SERPINB10, RALB, COX5B, B2M, CRISP3, FCN1, COX5A, TBCA, CHIT1, SERPINA5, MYL6, BPI, S100A9, SOD1, ANPEP, PRG2, ARF3, MAPK1, ARPC5, HSPA5, PTMA, IQGAP1, VAT1, SURF4, PSAP, IDH1, MYH9, LSP1, UMOD, H6PD, ANXA2, RHOA, QPCT, ACTN1, SNRPE, TXN, IFITM1, GUSB, RAB21, HNRNPL, CTSG, MDH1, CDK5, COX7A2, PDXK, PSMA3, AMBP, SYPL1, ALDOC, GSTO1, GSN, HK3, NME1-NME2, S100A4, ARPC3, PSMB2, ANXA4, TCIRG1, EEF1A2, H1-5, UBE2D3, CAPZB, PTRHD1, UBE2NL, LGALS3, KPNB1, IQCC, SNRPD2, FKBP1A, DEFA1, GRB2, CLIC1, MCEMP1, SERPINB1, FPR2, LMAN2, BST1, COX4I1, CTSS, A1BG, TMSB10, CNN2, CAT, WDR1, CANX, HSPA8, CHP1, SELENBP1, PLEK, YWHAE, ALOX5AP, UBE2L3, NSF, FABP5, CAPN1, TLN1, SLC25A3, FAH, HNRNPA3, POTEF, PNP, HPRT1, FGG, ANXA11, BASP1, SNRPD1, HRG, KRT78, LYPLA2, ARHGDIA, ERO1A, ANP32A, AGA, KRT2, FGB, AKR1A1, CPNE1, PSMA5, HBA1, CALM1, NPC2, PIGR, GAPDHS, LSM3, VASP, PRDX1, CYBB, SERPINB3, NADK, CHI3L1, GOT2, ANXA3, GNB3, CPPED1, LTF, YWHAH, KRT4, MDH2, CSTB, ATP6AP1, HSPE1, PSMB3, CTSC, WIPF1, CREG1, EPX, SH3BGRL, SUB1, CA1, FLNA, RAB7A, TALDO1, HMGB1, YWHAG, DDT, KRT7, SLC25A24, SYNGR2, JCHAIN, ARPC1B, PCBD1, MGST2, PSMB4, H2AJ, SNRPD3, SPRR2G, COX6C, ANP32B, CALM2, PRDX5, PDIA3, LGALS3BP, CLC, TPD52L2, LTA4H, PHB2, DAD1, H1-0, ENO1, VIM, KRT19, PRCP, MIF, PRDX4, ANXA6, CBX3, ATP1B3, CORO1A, TPI1, CD59, CD47, MMP8, P4HB, S100A6, NAMPT, KRT9, CDC50A, WBP2, CYBA, EEF2, S100P, IGLL5, CAMP, KRT1, EHD1, GNG5, CD63, VDAC1, MMP9, STMN1, FMNL1, IMPA1, LTB4R, ANXA7, SDCBP, PGLS, NUTF2, HP, GSR, PDCD6, VTN, KCTD12, ARHGDIB, ACTA1, CFP, RAB1A, APMAP, QSOX1, S100A11, ANXA5, SNRPB, RNASE3, RTN4, RAB39A, VKORC1, LYZ, MAPK14, HBG2, FCAR, CSE1L, AP3B2, FGR, PSMA7, HMGN1, ME2, APCS, GM2A, SPTBN1, SLC25A5, GGH, TPT1, COTL1, RTN3, PSMB8, IDH2, AZGP1, CDC42, ARHGAP1, HSP90B1, VDAC2, PLS3, ARF4, CD177, PLP2, GNG2, ATP5F1B, CEACAM1, CRNN, TPM3, PTPN6, LRG1, ACTR3, RNASE2, GLUL, LBR, RAB27A, SOD2, CA2, S100A2, SERPINA1, SERPINC1, SFN, KRT17, ANXA1, G6PD, HNRNPK, GDI1, GSTP1, TCN1, CAP1, LYPLA1, HSPA1A, MYL12A, FGA, CES1, S100A12, ESD, MT-CO2, PTPRJ, S100A7, PEDS1
